Paper: PMC3278922 (part 6 of 18)
Gene lists read by software from the paper's tables and supplementary files (Rummagene). Names were converted to human gene symbols, whatever the organism studied; row order is not kept.

Column: srep00264-s3.xls-Supplementary_File_06-Gene_symbol
Caption: Supplementary InformationSupplementary_Datafiles_excelsheets
Genes (2474): EIF3I, NPEPPS, FKBP8, ANKRD30A, BCAP31, ARMC7, ZNF207, ANKLE2, CCDC85B, STX4, RAB6C, CKAP4, C6orf47, GADD45B, SYNJ2BP, PIGK, EIF4A3, CTNND1, TWSG1, NUDT16L1, LYPD6B, TMEM184C, ESYT1, LYPLAL1, IFT25, NGRN, F8, SLC25A20, YIPF5, AGPS, MRPL10, MGAT4B, QDPR, GLYR1, TIMP3, RABL3, GABPB2, MICU1, POFUT4, CASZ1, WDR12, SRSF5, NRBP1, SHC1, CHID1, TMSB4X, CCDC125, HIPK1, GPN2, ANKRD28, PIP4P2, LIN52, METTL13, RPF1, ZFYVE1, IFI44L, SLC25A28, CCDC30, LEPROT, CRELD1, TRAPPC5, ZNF79, SLC35B3, JUP, PARN, AFF3, DTWD1, PROSER1, TRRAP, LRRC45, AK1, LYRM1, SPATS2L, PLCG2, CERS6, NANS, PHETA2, GPR107, MED11, SMC1A, KMT5A, PPP3CB, ANKRD17, ADAMTS15, PPP1R14C, PEX12, COXFA4L3, IRF4, NUPR1, SLC15A3, FAM171B, TMEM59, TFCP2L1, NDUFC2, C1orf216, MRPS18B, CREBZF, PLEKHJ1, LNPEP, RUSF1, CD9, NAA60, CDIPT, SEC14L2, DYNC1LI2, GNB5, AMDHD2, OGFOD3, MVP, GOLPH3L, TXNDC16, SORD, SENP5, TLDC2, BLZF1, PAQR4, ATP8B2, PREX1, AGR3, MANBAL, GAS6, MSI2, CD164, AP2B1, ZNF830, ELP5, VDAC3, ELMOD3, ZNF787, NUFIP2, CRYZ, CD46, PPP1R26, MFAP3, IL20RA, FLAD1, APP, AMMECR1, OGDH, RMND5B, TTC8, SPIRE1, CMC4, TECR, CYBC1, CNPY2, MYO1C, LIMS1, TDRD7, CFAP298, KCNK15, MAVS, FOXP1, ZNF747, FAM204A, NCBP2, RFXANK, PDE7A, CD34, CASP6, SHFL, PGPEP1, PARK7, EAPP, ACOT2, SEC31A, LRG1, SNX9, TADA2B, HSPA4, AFDN, ARHGEF5, GUF1, COLEC12, LRRC8A, CYB5A, UAP1, CES2, ZNF444, CCDC12, IL17RA, SLC27A2, MOB4, ERMP1, YIF1A, COL6A3, FBP1, DAG1, AKR7A3, ZFAND6, TINF2, PAM, ERMAP, SESN2, CROT, PHF2, MAP3K2, NAT9, MRPS27, APMAP, MUS81, SON, HSD17B8, NOP14, VAMP4, EEF1A1, ACTR10, MRFAP1, SNX18, TAOK2, IFITM3, PRMT2, PMVK, RAB5A, NME6, NOAZFP, CXXC1, SDC4, KIF23, TJP2, ZNF254, EIF4B, OCIAD1, PLEC, ULK2, SRI, NAA38, FASTKD2, NCDN, PTPN18, COG4, KLHL18, IRF3, RASEF, CIB1, DYM, HP1BP3, APH1B, FCGRT, ERBB4, CSNK1G3, PNRC2, KRT19, BZW2, ARB2A, IGFBP2, TTC39A, MLST8, GNS, ZNF629, AK4, TBC1D17, LITAF, SLC3A1, ZNF24, NINJ1, PRDX5, SMN1, SERINC3, NSA2, CCDC28A, PLEKHG1, ATP5PF, LYRM7, GRPR, RALBP1, FAM114A1, HNRNPUL2, NUP62, TFAP4, TTLL5, NSD3, METTL5, GPC1, ELF5, NOTCH1, PIP4P1, LAMB2, POLD1, SSBP4, DDB2, STBD1, WAC, CHRAC1, MTIF3, RFFL, STXBP3, RNF20, FECH, AP2A1, ZKSCAN1, DHTKD1, NENF, ST6GALNAC2, MAPK3, TMEM54, PPP5C, ERBB2, PPIG, DBR1, ERCC6L, GINM1, DIS3L, ZNF805, MACO1, H4C6, MOB1B, MCRIP1, LONRF2, PIGA, LEMD2, DDRGK1, CELF1, NME5, MT1E, S100A16, AGR2, ZNF37A, UBE2Q2, NUP155, FLYWCH1, JAK3, TBCB, DYNLT3, HEXD, MYCL, PRKAB1, EML4, PLEKHA4, USP5, COX8A, HNRNPM, SAP30BP, EMC4, TMUB2, RTN3, OAZ1, SGSM2, HNRNPU, ALDH18A1, CENPQ, AZGP1, HDAC5, CRLS1, UGCG, RAC3, KIAA0930, IFT46, SLC30A5, CHMP2A, GLRX5, HERC1, TBP, ITGB6, FSIP1, RILPL1, CRY2, ZNF101, VPS52, ZNF397, RAB5B, ZNF395, SSH1, KIAA2013, CD8A, UGP2, LST1, NME4, MID1IP1, RELL1, TMEM161A, MCAT, CYB5R1, PCDH1, GFM2, SGMS2, ASAH1, SLC19A2, UBQLN1, ZXDB, ADAM10, MPND, HRAS, TBX3, SNAP29, IPO5, MRPS34, LCP1, ADPRS, NFX1, PSMC6, ZNF836, INPP5K, ATPAF1, IFT172, ATP5IF1, HSD17B6, DR1, NUP85, LETMD1, SLX1B, ZNF480, SPAG16, CA12, ZNF552, KIF1B, H4C15, CHSY1, AURKAIP1, TCEAL9, SRSF9, RFC1, CGA, RPS29, ATRAID, DUS1L, CCDC34, MPHOSPH8, EIF2AK1, NTMT1, PPP1R2, MED6, ZNF329, ARHGAP29, TADA3, FAABTP, IFT140, TFPT, CASP8AP2, PGR, R3HCC1, ZBED1, MYO5B, ST6GALNAC6, CCDC117, EXOC7, CLCC1, RPL35A, FAM50A, TMEM69, NREP, RESF1, KIFBP, HIF1A, EXOSC1, DVL1, IGFBP5, UBR5, SLC75A1, LYPD6, ADAP2, CISD2, CYBRD1, OSBPL8, BCAR3, DPP3, ZNF689, FAM91A1, ERF, MYOF, LRIG1, ERP29, HLA-DPB1, SLC35D1, VPS25, PTGES2, NAT14, YY1AP1, IFT52, GJD3, PREPL, VPS45, CD302, NAA30, NDUFAF1, CBX7, SMCHD1, DHX9, NRSN2, GOLGA7, EMP2, ADA2, FBXW2, MATN3, NDUFS1, SP100, CCNA2, FRA10AC1, KRT7, KCTD21, DDR1, SLC44A2, COPS9, MIIP, CLEC3B, PPP1CB, CDKN2C, TMEM9B, TSTD2, CXCR6, MED1, FOXJ3, SYNRG, NHSL3, STAT1, NEURL1B, NEK4, CHMP4B, CD109, GLTP, DNASE2, EIF2AK4, ATP2C1, RARRES2, PRIM2, MTFR1, TXLNA, MRPL57, ARL5B, PI4KB, PIM3, ANKRD11, SAYSD1, PIGR, LARP7, HNRNPA1, PPM1A, PEBP1, LAMTOR2, SS18, RBCK1, KCTD10, FBXO44, CDC50A, NAV1, HAUS1, SIRT1, FADS2, EIF4G3, CYP20A1, SETD3, ACSL3, ZNF25, MDM2, ACBD5, EFEMP2, EPHX4, ABHD4, MARVELD1, SMC2, LAMTOR1, SNX7, PIGG, MKI67, HSPA1A, DBT, TOM1, COPZ1, TMEM80, CST3, SOX11, SPEN, SLC61A1, CCDC74A, SHARPIN, EDIL3, PEA15, MCM5, COL18A1, DMXL1, ZNF776, SH3BGRL, ZNF33A, MIF4GD, TOGARAM1, NKAPD1, BICRAL, BTN2A1, P4HA1, STK25, VHL, TMEM259, MPC2, HNRNPL, GART, XPC, IRF2BPL, ZNF292, NIT2, PAM16, FAM234B, MRPL33, GLUL, RNF167, GATAD1, RNF145, SPARCL1, THUMPD3, ZNF780B, MYL6B, LRCH3, LTO1, RNF187, PNPO, NF2, TSPAN1, ABCC5, CHMP6, LMAN2, LLPH, ZNF304, RPAIN, GAPDH, PITPNB, HDLBP, MRPS26, PRRG2, NRF1, IGSF8, CAP1, DUSP14, PAQR3, ARMCX1, FLNB, DYNC1LI1, FEM1A, B4GALT7, SRPK1, NKX2-3, ZNF875, HEXB, NBN, BAG6, ZCCHC3, SLC1A2, RNF126, AGGF1, BCL2L2, SMAD4, NPDC1, PAG1, BLTP1, NDFIP1, SLC35B1, TRAPPC1, IGFBP4, LBR, CEP43, RABL6, DCAKD, SMIM14, KCTD11, ZNRF2, ECE1, SGCB, CTBS, XIAP, MCRS1, CAB39L, HLCS, YJU2, CDC50B, CDK6, SYNJ2, TBC1D15, MCEE, FLNA, HNRNPC, TRIB1, KIFC2, SSB, PPM1G, STK17B, ZNF800, COASY, CBX4, ASNS, CUL4A, TMEM128, COQ4, BCL2, CLIP1, MARCHF9, TRIM41, CHMP5, CLDN7, GOLM1, ALKBH2, MAP4K3, FLYWCH2, MFAP1, SMAD7, TEAD1, EOLA2, SIX2, NADK2, PTGER3, SYT11, FAM219B, ZNF264, GPAT4, HSPB1, TMEM43, BTRC, FMN1, RAF1, SLF2, ZBTB20, RPS6KA6, UVSSA, CLCN7, PPHLN1, A2M, QSER1, RALGAPA2, TSLIG2, XPO1, COG6, FBXO3, ZNHIT3, ZNF737, NDUFAF2, OS9, ADCK2, N4BP3, CERS2, METTL2B, ADIRF, DMWD, RPS8, SCP2, COPZ2, ZFYVE19, RNF7, SYDE2, LONP2, KIF3B, TUBG2, G6PC3, PHYH, RITA1, CERCAM, MGAT5, SELENBP1, GSTT2B, TRAF7, ORAI3, MOGS, RHOT2, ZCCHC17, PEX16, HDHD5, MTRFR, ZFP36L2, ZNF584, HNRNPH3, SLITRK6, SIX1, ERCC4, LSR, FIBP, ERLIN2, CLGN, CD14, NLRC5, GSTT2, LRRC57, SMIM29, GGA2, ST8SIA6, TMEM101, PYM1, HLA-DPA1, ZNF544, DNAJA3, PDIK1L, DHPS, MYO1D, HDAC7, GTF3A, EXOSC5, SCOC, RXYLT1, SLC30A7, FAM241A, ARL6IP6, TMEM203, CDH1, ANXA11, TSPAN31, UQCC2, ARLN, RAMP2, TUBG1, BPNT1, HACD3, NECTIN2, AP3D1, OSBPL1A, TMEM106C, TMEM223, CAAP1, TM2D2, ZNF428, ZNF581, PINK1, TMEM219, SURF1, NIPSNAP2, STAT5B, KAT2A, SUMO3, LMBRD1, FNTB, TOLLIP, NISCH, ZC3H14, ARL3, CFD, IL6ST, ALG14, ZNF703, DCPH1, BCAT2, UBFD1, CALCRL, UTP23, IMPACT, RHBDD1, MACROD1, COPRS, RMDN3, TMBIM6, HSDL2, ANGPTL2, MAP2K7, ZNF337, TMEM115, TTC3, POLB, IRS1, SOWAHC, LZTS2, ABHD17A, SKP2, PTPRA, ALCAM, GFRA1, KIF18A, LIX1L, SPTY2D1, KAT6A, PKIB, LMO4, LIN37, TEF, TMEM205, THAP7, TCTN2, ALKBH7, DPM2, TSC2, TIMM50, TMEM185A, NBPF10, AZIN1, TMEM254, CCDC170, EFHD1, SLC44A4, PNISR, BCR, GIPC1, FXR2, NAMPT, DENND11, MPV17L, NHEJ1, FCRL5, ARFRP1, ANO1, METRN, DCTN4, PAQR7, METTL14, HMGCL, MTNAP1, BMPR2, TFE3, DEGS1, CDKN1A, C18orf32, GSN, MRPL51, SUMF2, AFTPH, ARAP1, LRRC59, PIM2, HTATIP2, LAMTOR3, OXLD1, DCAF16, MMP11, HTRA1, DNAJC11, RERG, AKIRIN1, COPG2, FAM3A, ANKS1B, CCDC9, WNT9A, CALCOCO1, PTPMT1, DDR2, CST9, CXXC5, TCEAL3, CGRRF1, ATP11C, APOL2, DGCR6L, FBN2, NAT1, ZNF524, LARGE1, THAP5, PCIF1, HMG20B, RPL7, FHL2, MOB3C, KMT5B, GALNT16, ARHGAP35, TARDBP, WDR6, PRRG4, NUCB1, H2BC26, RAD54L2, COMP, LRRC47, VMAC, CLSTN3, TCF3, SVIP, CANT1, NUBP2, MLPH, USP4, TNIP2, NDUFS4, GAK, ETS1, FIS1, PIGV, PSMD4, GRHL1, METRNL, MKNK2, CCNG2, SCRN3, ACOT8, SERPING1, BFAR, SLC7A6, TUSC1, RPL22, TRAK2, ARIH1, ZMAT2, COQ7, PFDN6, SLC25A13, CFAP36, RNF215, ATG4D, DHX16, KYAT3, PKN1, ARL8B, PTPN9, SLC8A1, B3GAT3, ANAPC11, TOR1A, ACOT1, UBN1, CTSC, GOLGA2, DOLK, TBC1D2, ECHDC1, PCBD1, RNF103, CARD19, B4GALT2, MKRN2, ZNF791, TIMM10B, BPGM, ATF5, WNK1, UGDH, PHF20L1, GNB1, BCAP29, DUSP6, DCAF11, ADK, CLBA1, SLC39A3, GCLM, PIGO, RAD50, DNM2, EEF2, WFDC2, CELSR2, SGCE, ZNF593, SERPINB6, PARVB, IGF1R, BAD, AGBL5, MZT2A, PMAIP1, PRSS23, P4HA2, CNPY3, ARHGAP15, TLNRD1, SCRN2, C1S, DDB1, AIG1, STUB1, PSMD9, HNRNPA3, ASH2L, MIEN1, SEC61A1, URM1, DDX23, BLOC1S4, GTF2E2, ELOF1, SLC20A2, EWSR1, PXMP4, SERINC1, MCOLN1, HTT, SIRT6, C17orf58, RPS27L, ZNF785, LDB1, EEIG2, CNEP1R1, PCGF5, AKTIP, PLEKHB2, KRT10, TMEM107, ZG16B, FAT1, GTF2I, ULK4, GRK5, NUMA1, CYP7B1, YEATS4, MTREX, ZNF543, MRPS11, NUAK1, APIP, SUOX, PHTF2, NOMO1, METTL2A, FGD3, CD63, SYMPK, STAT2, PHYHD1, STARD3, RPS19BP1, CXCL8, PTGR1, VLDLR, PUM2, NPLOC4, UBIAD1, NADK, MMP7, CAMLG, EMD, ZBTB2, BTBD1, PDCD5, SLC5A3, DTX3, CSNK1A1, RCAN1, HUWE1, PHPT1, IFT70A, AAAS, HACD4, TNRC18, HEXIM2, SACK1D, VTI1B, H3-5, ZC3H10, ANTXR2, MARCHF7, ITGB5, NDUFAF6, A4GALT, ZNF814, IFRD2, GJC3, CELSR1, CD59, MR1, NFE2L2, SORBS3, LPCAT4, SNRPE, QSOX1, BLVRA, FBXW9, C5orf24, TPD52, SHISA4, ACADS, MORF4L2, CRADD, HERPUD1, IFNGR1, RETREG2, RGS4, IFT38, ZNF219, SH3BP5, DMTF1, ZNF346, GFER, KDM6A, PKP4, PNKD, C12orf57, TBCA, RSL1D1, PPIP5K2, NAPA, CNTROB, PCNP, PBX1, CYP4B1, AMFR, TMEM63A, ABHD3, ANAPC4, PLA2G12A, ACLY, MYO5C, SMARCC2, MPI, AIP, C11orf58, BBX, PRKAR2B, FZD8, ZCCHC24, CCNL2, CHD7, POM121, SEC24A, FNBP1L, GSTM3, LPAR1, JMJD8, MRPL24, LAMA2, GPATCH3, EVA1B, DUT, CPEB4, EML2, PLEKHA3, MARCHF2, KIF22, NHLRC3, ETNK1, C2, BKGD, VKORC1, HS6ST1, BLOC1S1, APAF1, NDUFB5, PPP4C, VPS16, CD151, MPP1, PIH1D1, ELN, FN1, SEC23B, QNG1, HNRNPCL1, STAT3, VCAM1, DENND2D, BAG4, IRF2BP1, RMI1, PNMA1, COG7, CMTR2, GNPTG, PATJ, MRPL36, HES1, PMPCB, SAFB2, RHOB, MXRA7, DGCR2, KCTD18, IRS2, VAT1, NABP2, MED29, RNF115, RDH11, KAT8, ZNF548, TMEM125, MBOAT7, ABI2, TBCD, GLUD2, MGMT, HS1BP3, ARFGAP2, FUBP3, NIPAL3, AKR7A2, KMT2C, UCHL5, LTAP1, CLEC11A, ZNF33B, GPNMB, FAP, OTUD5, ERCC1, PARP9, PSAP, CCDC106, TP53INP1, AGPAT5, FBXW8, DNAJB12, SLC27A1, WDSUB1, STAM2, ZNF48, CEP104, BCCIP, NAB2, NT5C2, MOAP1, MTR, TENT2, GRHPR, BAX, DNAJC1, ZNF44, MZT2B, UQCC3, SERF1A, MSRB2, ECSIT, ATP5MC2, FRS2, ACADSB, CAPG, UQCC4, SNRNP35, IVNS1ABP, SF3B3, SPSB3, GNL1, RAB21, GPS2, SLC4A7, VAV3, TRIR, BIVM, RPN2, NDUFAF3, TMEM186, GATA3, ATRX, FAAH2, SCO2, MTX2, CUL4B, ELOVL2, H3C11, SOCS2, HIRIP3, TSPAN6, MAPK6, ARL1, MDFIC, MOCS2, HEBP1, ZNF320, C4B, MED18, ZNF664, VPS18, DMAC1, TCTA, MYG1, EVL, CDK17, RPL31, CRYL1, ACAA1, DDX55, PDXDC1, NABP1, NMT1, MAP4K4, ZNF93, COL8A2, DDX39B, RPS21, CDC42BPA, DFFA, PMM1, SLC27A4, CDV3, GPRC5A, MAN2B2, POU2AF1, FOSL2, CAPZA2, MTARC2, MAGI3, DOHH, AP1S1, C1orf122, DDAH2, PDGFRL, NME3, TIMM13, ANAPC16, STEAP2, CIPC, RETREG3, CORO1C, SPG21, STXBP2, CLEC7A, PHF20, GLI3, FKBP10, UBTD2, LANCL1, PSMF1, S100A8, GHITM, GADD45A, NET1, EIF5B, H4C14, AEBP1, COL1A2, NDP, DNM1L, ZNF483, KDM7A, STX5, COA3, TRIM23, TSG101, GNAI1, EIF4A1, CYSTM1, TP53I3, SDC2, ASB13, MDM4, VCF1, TRIM22, TRAFD1, DDHD2, HOMEZ, PTPRF, BBOF1, PHKG2, RND1, TRAK1, EIF3D, SDF2L1, E2F3, MLEC, GOLM2, SLC39A11, DUSP23, MTMR10, CFL2, ZFX, SPR, GAMT, RRAS, KIF3A, TELO2, BMP8B, PQBP1, FBXO9, KPNB1, ACTG2, KCTD3, C6orf62, KBTBD4, NRARP, FAM110B, BCL2L13, CAVIN1, ATP2A2, TMEM123, SLC39A6, MINDY1, DHX58, ERCC5, BNIPL, IRF9, VPS4B, OAS1, SAT1, INTS12, TRIM67, RFC3, USP34, MYO6, VPS13A, ATP9A, IER3IP1, SIAH2, TNS2, PJA2, DCUN1D3, SLC3A2, ZNF358, MICAL3, IKZF5, NUMB, DMAC2L, CDK5, VPS28, PAICS, MRRF, LONRF1, GNA11, MAX, NTAN1, DNLZ, ASL, GATD1, PTPRK, ADNP, B3GALT6, PFKM, EIF2AK3, MGST2, P2RX4, ATP6V1H, MIER3, APEX1, SCN1B, TLE3, ROGDI, TAB2, TXNL4A, UBE2E1, ARRB1, MBD1, HEXIM1, HPS6, ARHGEF40, DAP3, TMEM38B, HCAR1, BCAS4, MCCC2, PEX11G, FSTL3, POT1, PPP1R1B, YKT6, PRSS8, UTP15, PIGX, PIK3C3, NNT, THBS1, RAB13, DDX5, TMEM94, TENT5B, RFK, ZFTRAF1, ACTR1A, SLC44A1, IGFBP7, NCOA5, CCR2, ALDH6A1, DYNC2I1, HIVEP1, MAGED2, ACTR5, EDF1, PRRC1, CEP20, SMN2, ARL8A, PLAAT3, RHOBTB3, CHLSN, VPS13B, PXDN, GDF15, ICA1, MRPS16, KANK2, STK11, LRRFIP1, OVCA2, SCUBE2, LONP1, NDUFA8, SLC10A3, MFAP2, TPP2, DLG5, INPPL1, EPN1, NCSTN, MED13L, RPL7L1, CNPPD1, HMOX2, RILPL2, IRAK1, ZNF579, SLAIN2, CINP, SUSD3, DEAF1, RANGRF, C5orf15, IDS, EEF1AKMT1, WFS1, ARFIP1, NDST2, ASCC3, SYNPO, COPA, YTHDC2, CYB5D2, GTF2F1, MEGF9, PADI2, ZNRD2, POLDIP3, NOP53, MLLT1, FLOT1, HSPBP1, INAFM1, ZBTB45, ACTR1B, RNF40, FBXO10, PTPA, KIF13A, AXIN2, UBE2H, ANXA1, SPIN1, PRXL2A, LPIN3, LY75, PPP1R37, TXNL1, NT5C, GMCL1, BUB3, GEMIN8, GLUD1, PIGT, ARSG, VPS13C, DENND4C, GRWD1, POP5, GOSR2, ARGLU1, NKIRAS1, TMC4, TUBA1A, PRR13, NAF1, ZNF768, SYS1, VPS41, SEMA3F, ERGIC2, DNAJB2, AKT2, SMDT1, SPHK2, GYPC, LCMT2, TMEM222, H2BC5, THRAP3, GIGYF2, GRB7, SEMA4D, ZNF766, CIAO3, SMARCE1, ASPM, GALNT11, AP1M2, IFI35, NFU1, PELO, DBNDD2, MSRB3, USP33, PARD6B, PLRG1, VASH1, DDI2, FITM2, MBD3, SEPTIN10, MTURN, DPF2, PRRX1, MRPL53, ZSCAN18, LZTR1, SDHAF4, SULF2, F11R, CCDC71, ECPAS, AMZ2, CORO2A, ANXA9, ALG10B, ZBTB7A, DNAL1, ZNF354B, PPM1B, SLC48A1, RIMS4, MTMR12, CIC, DEXI, MIA3, RRAGA, SNX2, FAH, CD2BP2, ZNG1F, GRN, COX20, ZSWIM8, JUN, ELP2, GMPR2, MRPL12, RAB35, DENND5A, CD163L1, GRB2, THAP4, CDK5RAP3, ECI1, TSPAN13, DYNC2LI1, TXN2, OTUD7B, ACKR3, LIPA, ATP6AP1, ZNF430, EOLA1, HNRNPA0, CALHM2, MARCHF8, FAHD1, UNC45A, DOCK9, QPCTL, PDE5A, ZBTB22, FAM177A1, DNAJC25, TMBIM4, ARID2, TBC1D7, SIRT7, PLEKHM2, ABAT, KLHL12, TMEM192, COTL1, ANTKMT, WASHC4, SFMBT2, PABIR2, BTD, ELAPOR1, THRB, STX2, SAMM50, ZNF771, LSM12, PLPBP, LETM1, ISCU, THSD4, LENG1, INTS14, FAM234A, GSDMD, TENT4B, RBP7, TM7SF3, PPT1, PCBD2, EIF6, GTPBP6, KICS2, MRPL20, CDK2, PHF13, NOL7, ITPA, INIP, LGALS1, SYT7, USP1, RAB17, AP1AR, ATP6AP2, RPL28, BNIP3L, CCDC137, PSME4, NKAIN1, ZNF587, IFIT3, ITGA2, FUT8, GTPBP1, TSPAN3, ARHGEF37, CSF2RB, TMEM50B, TNIP1, MS4A7, ACTN1, POFUT1, ITPRID2, NUP93, POLD4, UBXN6, DBNL, FKBP2, ETV4, METTL9, AGL, DCAF8, MUCL1, NUDCD2, CTSF, RAB5C, AKIP1, STAT6, BRD2, KLHL9, RPP25L, DNAJC12, SLC22A5, RABGAP1L, ALAD, AAMP, C9orf78, TTC38, FIG4, FAM53B, BCS1L, NSL1, NIPBL, ACYP1, SMARCA2, PALM2AKAP2, TENT4A, TMEM9, AGTRAP, TCEA3, VPS39, CPEB2, GPATCH11, FAM120AOS, BBIP1, PPIA, SURF2, RTN4RL1, GPN3, NDUFA12, ESR1, EMC7, HOOK1, PPP4R3A, CYB5D1, DCTN6, SPOPL, ECI2, EXO5, HLA-DQA2, BAG1, ACVR1B, UBE3B, SLU7, PLEKHH3, GSTK1, TP53BP1, GRK6, FRG1, PGAP3, ATIC, CMBL, SRSF11, FBXW4, HDAC3, OMA1, OCEL1, FYRD1, IFI6, TSNAX, AIFM2, SPCS1, ATL1, SDE2, CERS5, RUFY3, RUNDC1, CLU, BEND3, RPS23, ZNHIT2, NSMCE1, C1orf21, CHPT1, RNF34, RPL7A, SUMO2, EXOC6, CCNH, DHRS4, SLC9A6, CDC27, PLAAT4, LRRCC1, TCEAL1, ALDH3A2, ELF3, ATG101, AUTS2, SUPT5H, DCAF10, ITM2C, RAPGEF5, ITGAV, SPRYD3, RTN4IP1, HIGD2A, LCK, PNRC1, PES1, STRIP1, TBC1D9, CYTIP, SDF4, ABCD3, CALD1, KMT2E, RANBP1, SEL1L3, ZNF83, HSPH1, PTGR2, MPV17, UBALD1, TPRG1L, NBEAL1, CTSA, RETREG1, PCSK6, NKIRAS2, RNF141, BOD1, PRR15, LUC7L2, ZNF136, PXMP2, ZDHHC3, DSTYK, OBSL1, NUDT2, POFUT3, TMEM129, IFT43, P4HTM, PLD3, ARL6IP4, KIAA0319L, NEURL1, TBC1D16, CBY1, SLC25A16, CPSF7, DYNLRB1, GLB1L, NUDT12, RIF1, ITPK1, AP3S2, ARL16, ARHGAP12, CCPG1, ATL3, CHCHD1, NDUFA5, EZH1, TPST1, EEF1AKMT2, LAD1, CSNK2A1, TMEM42, CMTM8, MRFAP1L1, LRP2, TRIM21, H3C1, TBC1D22A, ENPP1, INO80E, CYTH2, CZIB, G2E3, GSPT1, SUGP1, ABHD14B, MAT2A, IFI27L2, CCDC86, F13A1, CUTA, PPP6R1, PTGES, EFHD2, PMEPA1, ETNK2, SLC7A5, SMU1, OSBP, TPGS1, CDKN2B, MRPL22, WBP1, CDK12, SERF2, STEEP1, BORCS7, LLGL2, CARF, HNRNPLL, TWF2, DNAAF9, DCAF1, TRPS1, RNF19A, UNC50, BCL7C, GPR174, KLHL23, IFT81, SDR39U1, SLC30A9, PGAM1, KTN1, RABEPK, UROD, TNRC6A, NEK9, RETSAT, DICER1, HLA-DRB1, TP53I13, PPP1R12C, NXPH3, SMARCA1, DNAL4, ACIN1, SERPINA3, TCF20, CAPN15, H3C4, TRAPPC3, KDM4B, PTPN12, PRKAR1A, WIPI2, PICK1, MDFI, RAB11FIP3, UTP11, TCEAL4, SPAST, ZSCAN30, TNNI3K, WDR45B, EPOP, ECT2, TBC1D14, SH3GL1, COL4A2, PXYLP1, CAMKK2, IFRD1, TFF1, PSAT1, TMEM25, LNPK, ACER2, HDAC1, DPM3, FBXO21, STOM, GTF2H5, RNF10, GCDH, IRX5, PEX19, ZNF185, COMMD5, PRRC2A, PLPP5, SERF1B, VSIG10, REPS1, FAM174A, FBXO2, UBR4, CD180, HDDC3, UBE3C, PDPK1, USP37, S100PBP, TRIAP1, MRPL16, TAOK3, HSPE1, CTSB, ARFIP2, C11orf68, ARPIN-AP3S2, CLDND1, CX3CL1, MET, ICMT, YPEL3, ZNF92, VPS37A, PCYOX1, ZNF687, RWDD2A, MEAF6, RAP1GDS1, TM2D3, SLC7A8, NHERF1, VAMP2, TNFAIP6, BRCA2, BTG2, CHM, CYRIA, RPL36, PDCD4, MUL1, GOSR1, MAEA, PKIG, TAB1, PRKCD, RAB33B, ADAM12, BICDL1, SCARB2, ENO2, THOC6, CUEDC2, EPB41L5, AHNAK, DCTD, NDUFB6, GJA1, SEMA3C, MREG, PURA, SPOUT1, NRP1, RPL37A, H1-10, DERL1, SIX5, IFT22, GPX1, ENGASE, UBE2G2, PER3, PEX10, TRIM8, SSNA1, KCTD6, TRIP12, KGD4, TUBGCP3, FER, ATP1A1, ATP6V0A1, BSCL2, NAXE, RAB34, SHISA5, SEPTIN11, OSCP1, SUGT1, FRMD8, PYCR2, HCFC1R1, GRAMD1A, NDUFV3, HBP1, ANKEF1, YTHDF2, CCDC43, RAB8A, RAP2C, SLC29A3, LMCD1, BAZ1A, HAGH, DZANK1, RAP1A, NFE2L1, USF2, GANAB, PIGH, NEURL4, FN3KRP, SLC30A4, SLFN5, NOTCH2, LMO2, CCNDBP1, KLF15, S100A9, ZNF688, MGAT2, TBL1XR1, SPOCK2, MB, COMMD3, HNRNPF, ZNF557, TMEM106B, RANBP2, WDR54, SMOC2, EIF4EBP3, IQCE, TESMIN, MACF1, STX8, YME1L1, KHDC4, KIAA0232, NUP50, BSDC1, CNOT1, APOL1, WDR41, PHACTR4, DPY19L4, MYDGF, CCNB2, TPPP3, AMIGO2, NECTIN1, BUD23, RHEB, ATG5, NBR1, ITPKB, PDK1, PHLDB3, GRINA, PUS1, INHBA, PAGR1, EMC3, PLGRKT, LNX1, DDX54, CD38, RNF216, ITSN2, HSD17B14, EIF4G1, H1-0, UBXN7, CSNK1D, SSH3, TMEM131, KLHL2, FBXO22, AKAP9, DCTN3, RAB11FIP1, KCTD2, SRR, PSME3, STAG2, PRRT3, SLC24A3, SNRNP25, SFT2D2, KCNA3, CAP2, ZNF407, BBS2, JKAMP, ERBB3, VPS29, CFLAR, NUDC, EIF5A, FAM168B, HACL1, PRRC2C, GALNT6, NPNT, CNBP, PAFAH2, UTP3, GDPGP1, SCCPDH, PRCC, IFIT1, ZNG1B, CCND1, SNUPN, SGTA, ZNF141, GPKOW, DHRS1, HNMT, MRPL49, PCYOX1L, PCM1, NUDT9, C2orf15, NDUFA13, PHB2, PIERCE1, EZR, VAMP8, HSD3B7, POMGNT1, RSF1, BMERB1, RABEP2, NDUFB10, TNKS, SNRNP70, LIMK2, USP30, FLCN, DHRS7, BHLHE40, TSPYL2, KATNIP, HEXA, ZNG1A, PSMD13, CBL, TRAF2, KLRB1, PIK3R1, SERPINH1, CDK14, PYCARD, UBE2B, KLHL11, ASB8, ERAP1, KLF10, CLASP2, NAGK, NBL1, SLC35E2B, MICOS13, SRGAP1, PRMT5, PRMT2IP, TFIP11, SACK1B, MIGA1, COQ5, HMGA1, BEX3, SYTL2, PAFAH1B3, EMC10, IK, FBXW5, POLD2, GGNBP2, ZER1, YIPF6, CDCP1, FURIN, SAV1, CXCR4, LPP, COPS7A, TMEM170B, NOP16, WSB1, GON4L, PTP4A2, PPP1R3C, SOD2, SLC16A6, CDC23, NDUFA11, NDUFAF8, ASCC1, RBBP6, CREB3L2, SLC25A46, PDCD6IP, CD74, TRUB2, USP40, BBS1, PNKP, KLHDC2, CKAP2, TPM4, ABCC4, SNX24, MRPS15, ABHD2, CFAP97, ADIPOR1, POLI, FRMD6, GNE, PTMS, FAM120A, E4F1, SLC7A2, TTC36, KLF13, DDAH1, PEX11A, CLN8, AMD1, MXD4, WDR55, CASP2, TRIM4, TBL1X, PILRB, PYGO2, ZBTB4, TAB3, PDS5B, SYNGR1, HOOK2, NFE2L3, USP7, KDSR, TOP2B, NDUFB3, MED4, TRIM32, ABHD10, CETN2, KIAA1191, CAPS, KCTD13, CEP68, WBP1L, STC2, GGH, DNTTIP1, UTRN, ATG9A, VIM, JOSD2, FBXO25, TWF1, TBL3, CALM3, DNAJA4, ZNF678, PAAF1, IFIH1, BCAS2, PPP6R2, PGS1, NR1H2, DCTN2, BSPRY, SLC60A2, MIA, MGAT4A, ISG15, GZF1, SPTAN1, GOLIM4, TRIB2, BRK1, AHCYL1, CENPF, SFXN3
